Paper: PMC9381844 (part 3 of 3)
Source: Rummagene, which extracts columns of genes from supplementary tables. Genes are given as human symbols even where the study used another organism, and not in the table's order.

Column: Table_1.xlsx-Supplement_Table_1-Unnamed_163
Caption: component sets, immunogenic death, and EMT gene sets into our analysis, as shown in **Supplementary Table S1**  Click here for additional data file
Genes (10): IFNGR2, OGFOD2, IFNA21, RAE1, ELOVL1, DCT, SEMA6D, NRG3, THBS4, SLC5A8

Column: Table_1.xlsx-Supplement_Table_1-Unnamed_164
Caption: component sets, immunogenic death, and EMT gene sets into our analysis, as shown in **Supplementary Table S1**  Click here for additional data file
Genes (10): P4HB, NAXD, IFNA4, P4HA1, RANBP2, SEMA7A, IL17RC, THSD4, TYR, ELOVL2

Column: Table_1.xlsx-Supplement_Table_1-Unnamed_165
Caption: component sets, immunogenic death, and EMT gene sets into our analysis, as shown in **Supplementary Table S1**  Click here for additional data file
Genes (10): SFTA2, RPIA, IFNA5, P4HA2, PSMD14, PRKN, MTHFD1L, ELOVL3, TINAG, TIPE3

Column: Table_1.xlsx-Supplement_Table_1-Unnamed_166
Caption: component sets, immunogenic death, and EMT gene sets into our analysis, as shown in **Supplementary Table S1**  Click here for additional data file
Genes (9): SLC26A1, TINAGL1, PARP1, ELOVL4, NAGS, ACACA, IFNA6, P4HA3, HACL2

Column: Table_1.xlsx-Supplement_Table_1-Unnamed_167
Caption: component sets, immunogenic death, and EMT gene sets into our analysis, as shown in **Supplementary Table S1**  Click here for additional data file
Genes (10): PANK1, P4HTM, PEA15, SDC1, SFTPA1, TNC, IFNA7, MVD, TGFBRAP1, HIBCH

Column: Table_1.xlsx-Supplement_Table_1-Unnamed_168
Caption: component sets, immunogenic death, and EMT gene sets into our analysis, as shown in **Supplementary Table S1**  Click here for additional data file
Genes (10): SDC2, AASS, PAMR1, CCL4L1, TM7SF2, IFNA8, MOCS1, SFTPA2, PELP1, TNFAIP6

Column: Table_1.xlsx-Supplement_Table_1-Unnamed_169
Caption: component sets, immunogenic death, and EMT gene sets into our analysis, as shown in **Supplementary Table S1**  Click here for additional data file
Genes (9): CSF2RA, SFTPB, PEX14, TNN, PAPPA, SDC3, AADAT, SQLE, IFNB1

Column: Table_1.xlsx-Supplement_Table_1-Unnamed_170
Caption: component sets, immunogenic death, and EMT gene sets into our analysis, as shown in **Supplementary Table S1**  Click here for additional data file
Genes (9): NOCT, IFNE, KMO, PEX3, LSS, TNR, SFTPC, SDC4, PAPPA2

Column: Table_1.xlsx-Supplement_Table_1-Unnamed_171
Caption: component sets, immunogenic death, and EMT gene sets into our analysis, as shown in **Supplementary Table S1**  Click here for additional data file
Genes (9): ACMSD, CCL26, SFTPD, PIK3C3, PCSK5, ST3GAL1, TNXB, ESRRA, IFNG

Column: Table_1.xlsx-Supplement_Table_1-Unnamed_172
Caption: component sets, immunogenic death, and EMT gene sets into our analysis, as shown in **Supplementary Table S1**  Click here for additional data file
Genes (8): PCSK6, FAAH, RPS10, ST3GAL2, IFNK, PIK3R4, TSKU, TNFAIP1

Column: Table_1.xlsx-Supplement_Table_1-Unnamed_173
Caption: component sets, immunogenic death, and EMT gene sets into our analysis, as shown in **Supplementary Table S1**  Click here for additional data file
Genes (8): RPS11, IFNW1, PI3, CCRL2, TSPEAR, ST3GAL4, PINK1, FABP4

Column: Table_1.xlsx-Supplement_Table_1-Unnamed_174
Caption: component sets, immunogenic death, and EMT gene sets into our analysis, as shown in **Supplementary Table S1**  Click here for additional data file
Genes (8): PLAT, RPS12, VIT, ST3GAL3, IGF1, PPP1R15A, FABP7, IFNA10

Column: Table_1.xlsx-Supplement_Table_1-Unnamed_175
Caption: component sets, immunogenic death, and EMT gene sets into our analysis, as shown in **Supplementary Table S1**  Click here for additional data file
Genes (8): TNFRSF17, PRKAB1, RPS13, SLC5A1, VTN, FABP5, IGF2, PLAU

Column: Table_1.xlsx-Supplement_Table_1-Unnamed_176
Caption: component sets, immunogenic death, and EMT gene sets into our analysis, as shown in **Supplementary Table S1**  Click here for additional data file
Genes (8): IFNA13, FABP3, IHH, PRKAR1A, VWA1, PLG, RPS14, SLC5A2

Column: Table_1.xlsx-Supplement_Table_1-Unnamed_177
Caption: component sets, immunogenic death, and EMT gene sets into our analysis, as shown in **Supplementary Table S1**  Click here for additional data file
Genes (8): PRKCD, IL10, SLC5A3, RPS15, PLOD1, VWA2, FABP2, IL20

Column: Table_1.xlsx-Supplement_Table_1-Unnamed_178
Caption: component sets, immunogenic death, and EMT gene sets into our analysis, as shown in **Supplementary Table S1**  Click here for additional data file
Genes (8): FABP1, IL18BP, IL11, VWA3A, PLOD2, RPS16, PRKCQ, SLC5A4

Column: Table_1.xlsx-Supplement_Table_1-Unnamed_179
Caption: component sets, immunogenic death, and EMT gene sets into our analysis, as shown in **Supplementary Table S1**  Click here for additional data file
Genes (8): FASN, VWA3B, CCL3L1, IL12A, PLOD3, PTEN, SGSH, RPS17

Column: Table_1.xlsx-Supplement_Table_1-Unnamed_180
Caption: component sets, immunogenic death, and EMT gene sets into our analysis, as shown in **Supplementary Table S1**  Click here for additional data file
Genes (8): RPS18, TNFSF12-TNFSF13, FDFT1, IL12B, PRSS1, PTK6, SI, VWA5A

Column: Table_1.xlsx-Supplement_Table_1-Unnamed_181
Caption: component sets, immunogenic death, and EMT gene sets into our analysis, as shown in **Supplementary Table S1**  Click here for additional data file
Genes (8): FGF21, VWA5B1, IL13, RPS19, IL5, PRSS12, TALDO1, RAB11A

Column: Table_1.xlsx-Supplement_Table_1-Unnamed_182
Caption: component sets, immunogenic death, and EMT gene sets into our analysis, as shown in **Supplementary Table S1**  Click here for additional data file
Genes (8): IL23R, ALOX5AP, IL15, PRSS2, VWA5B2, RAB1A, RPS15A, TKT

Column: Table_1.xlsx-Supplement_Table_1-Unnamed_183
Caption: component sets, immunogenic death, and EMT gene sets into our analysis, as shown in **Supplementary Table S1**  Click here for additional data file
Genes (8): TPR, RPS2, FDPS, PRSS3, VWA7, IL16, IL26, RAB24

Column: Table_1.xlsx-Supplement_Table_1-Unnamed_184
Caption: component sets, immunogenic death, and EMT gene sets into our analysis, as shown in **Supplementary Table S1**  Click here for additional data file
Genes (8): CIDEC, RPS20, INTS14, TREH, TNF, RAB33B, IL17A, PZP

Column: Table_1.xlsx-Supplement_Table_1-Unnamed_185
Caption: component sets, immunogenic death, and EMT gene sets into our analysis, as shown in **Supplementary Table S1**  Click here for additional data file
Genes (8): RPS21, SLC25A1, SERPINA1, TGFA, RAB5A, IL17B, VWCE, FURIN

Column: Table_1.xlsx-Supplement_Table_1-Unnamed_186
Caption: component sets, immunogenic death, and EMT gene sets into our analysis, as shown in **Supplementary Table S1**  Click here for additional data file
Genes (8): IL17C, VWDE, SERPINA10, NUP155, RPS23, KDSR, CSF2, RAB7A

Column: Table_1.xlsx-Supplement_Table_1-Unnamed_187
Caption: component sets, immunogenic death, and EMT gene sets into our analysis, as shown in **Supplementary Table S1**  Click here for additional data file
Genes (8): IL17D, VWF, FYN, RAC1, IL38, RPS27A, SERPINA11, RPS24

Column: Table_1.xlsx-Supplement_Table_1-Unnamed_188
Caption: component sets, immunogenic death, and EMT gene sets into our analysis, as shown in **Supplementary Table S1**  Click here for additional data file
Genes (8): CXCL17, UBA52, RAF1, CCN4, RPS25, PIKFYVE, IL17F, SERPINA12

Column: Table_1.xlsx-Supplement_Table_1-Unnamed_189
Caption: component sets, immunogenic death, and EMT gene sets into our analysis, as shown in **Supplementary Table S1**  Click here for additional data file
Genes (8): TNFSF13, SERPINA2, CHIA, CCN5, IL18, RPS26, G0S2, RB1

Column: Table_1.xlsx-Supplement_Table_1-Unnamed_190
Caption: component sets, immunogenic death, and EMT gene sets into our analysis, as shown in **Supplementary Table S1**  Click here for additional data file
Genes (8): GALC, IL19, IFNA4, CHIT1, RB1CC1, SERPINA3, CCN6, RPS27

Column: Table_1.xlsx-Supplement_Table_1-Unnamed_191
Caption: component sets, immunogenic death, and EMT gene sets into our analysis, as shown in **Supplementary Table S1**  Click here for additional data file
Genes (8): RELA, IL1A, NUP133, IL37, GGPS1, ZP1, SERPINA4, RPS27A

Column: Table_1.xlsx-Supplement_Table_1-Unnamed_192
Caption: component sets, immunogenic death, and EMT gene sets into our analysis, as shown in **Supplementary Table S1**  Click here for additional data file
Genes (8): SERPINA5, IL1B, GGT1, ZP2, IL12A, RPS28, NUP54, RGS19

Column: Table_1.xlsx-Supplement_Table_1-Unnamed_193
Caption: component sets, immunogenic death, and EMT gene sets into our analysis, as shown in **Supplementary Table S1**  Click here for additional data file
Genes (8): SERPINA6, IL38, IL7R, ZP3, RHEB, RPS29, GGT5, NUP58

Column: Table_1.xlsx-Supplement_Table_1-Unnamed_194
Caption: component sets, immunogenic death, and EMT gene sets into our analysis, as shown in **Supplementary Table S1**  Click here for additional data file
Genes (8): RPS3, RPE, SERPINA7, ZP4, GK2, RPS6KB1, IFNA1, IL36RN

Column: Table_1.xlsx-Supplement_Table_1-Unnamed_195
Caption: component sets, immunogenic death, and EMT gene sets into our analysis, as shown in **Supplementary Table S1**  Click here for additional data file
Genes (8): TPI1, IL36A, RPTOR, ZPLD1, GBA1, FAU, SERPINA9, IL1A

Column: Table_1.xlsx-Supplement_Table_1-Unnamed_196
Caption: component sets, immunogenic death, and EMT gene sets into our analysis, as shown in **Supplementary Table S1**  Click here for additional data file
Genes (7): IL4, AGRN, RPS3A, IL37, SERPINB1, SAR1A, CGA

Column: Table_1.xlsx-Supplement_Table_1-Unnamed_197
Caption: component sets, immunogenic death, and EMT gene sets into our analysis, as shown in **Supplementary Table S1**  Click here for additional data file
Genes (7): SERPINB10, SERPINA1, GLIPR1, RPS4X, IL2, DCXR, IL36B

Column: Table_1.xlsx-Supplement_Table_1-Unnamed_198
Caption: component sets, immunogenic death, and EMT gene sets into our analysis, as shown in **Supplementary Table S1**  Click here for additional data file
Genes (7): IL36G, RPS4Y1, CCL22, SERPINB11, SESN2, GK, EPM2A

Column: Table_1.xlsx-Supplement_Table_1-Unnamed_199
Caption: component sets, immunogenic death, and EMT gene sets into our analysis, as shown in **Supplementary Table S1**  Click here for additional data file
Genes (7): RPS5, CEMIP, IL1RN, SERPINB12, SH3GLB1, CSF3R, GLTP

Column: Table_1.xlsx-Supplement_Table_1-Unnamed_200
Caption: component sets, immunogenic death, and EMT gene sets into our analysis, as shown in **Supplementary Table S1**  Click here for additional data file
Genes (7): IL2, IL10, SERPINB13, SIRT1, NUP205, RPS6, GPD1

Column: Table_1.xlsx-Supplement_Table_1-Unnamed_201
Caption: component sets, immunogenic death, and EMT gene sets into our analysis, as shown in **Supplementary Table S1**  Click here for additional data file
Genes (7): RPS7, IFNK, SERPINB2, GPD2, SIRT2, NHLRC1, IL20

Column: Table_1.xlsx-Supplement_Table_1-Unnamed_202
Caption: component sets, immunogenic death, and EMT gene sets into our analysis, as shown in **Supplementary Table S1**  Click here for additional data file
Genes (7): TGFB2, NUP93, IL22, PNPLA4, SPHK1, RPS8, SERPINB3

Column: Table_1.xlsx-Supplement_Table_1-Unnamed_203
Caption: component sets, immunogenic death, and EMT gene sets into our analysis, as shown in **Supplementary Table S1**  Click here for additional data file
Genes (7): RPS9, NUP98, GPX1, SERPINB4, SPNS1, IL23A, IL1R2

Column: Table_1.xlsx-Supplement_Table_1-Unnamed_204
Caption: component sets, immunogenic death, and EMT gene sets into our analysis, as shown in **Supplementary Table S1**  Click here for additional data file
Genes (7): SQSTM1, IL24, BCAN, SERPINB5, RPSA, IL1B, GPX2

Column: Table_1.xlsx-Supplement_Table_1-Unnamed_205
Caption: component sets, immunogenic death, and EMT gene sets into our analysis, as shown in **Supplementary Table S1**  Click here for additional data file
Genes (7): IL17F, IL25, ST13, SERPINB6, GPX4, RPLP0, SLC45A3

Column: Table_1.xlsx-Supplement_Table_1-Unnamed_206
Caption: component sets, immunogenic death, and EMT gene sets into our analysis, as shown in **Supplementary Table S1**  Click here for additional data file
Genes (7): IL27RA, SERPINB7, IL26, TECR, STK11, STAB2, RPLP1

Column: Table_1.xlsx-Supplement_Table_1-Unnamed_207
Caption: component sets, immunogenic death, and EMT gene sets into our analysis, as shown in **Supplementary Table S1**  Click here for additional data file
Genes (7): RPLP2, IL3, TBK1, SEH1L, HAO2, IL15, SERPINB8

Column: Table_1.xlsx-Supplement_Table_1-Unnamed_208
Caption: component sets, immunogenic death, and EMT gene sets into our analysis, as shown in **Supplementary Table S1**  Click here for additional data file
Genes (7): TNFSF8, HADH, RPL10, IL34, SERPINB9, TM9SF1, ST3GAL6

Column: Table_1.xlsx-Supplement_Table_1-Unnamed_209
Caption: component sets, immunogenic death, and EMT gene sets into our analysis, as shown in **Supplementary Table S1**  Click here for additional data file
Genes (7): IL4, RPL10A, SERPINC1, NUP42, VMP1, ALAS1, IL36B

Column: Table_1.xlsx-Supplement_Table_1-Unnamed_210
Caption: component sets, immunogenic death, and EMT gene sets into our analysis, as shown in **Supplementary Table S1**  Click here for additional data file
Genes (7): HEXA, RPL11, IL5, SERPIND1, NUP85, TMEM74, XCL1

Column: Table_1.xlsx-Supplement_Table_1-Unnamed_211
Caption: component sets, immunogenic death, and EMT gene sets into our analysis, as shown in **Supplementary Table S1**  Click here for additional data file
Genes (7): NUP35, CXCL16, IL6, TNFSF10, HEXB, RPL12, SERPINE1

Column: Table_1.xlsx-Supplement_Table_1-Unnamed_212
Caption: component sets, immunogenic death, and EMT gene sets into our analysis, as shown in **Supplementary Table S1**  Click here for additional data file
Genes (7): HMGCS2, ADPGK, RPL13, IL7, TP53, SERPINE2, TNFRSF19

Column: Table_1.xlsx-Supplement_Table_1-Unnamed_213
Caption: component sets, immunogenic death, and EMT gene sets into our analysis, as shown in **Supplementary Table S1**  Click here for additional data file
Genes (7): IL3, HMGCS1, IL9, B3GNT4, SERPINE3, TP53INP2, RPL13A

Column: Table_1.xlsx-Supplement_Table_1-Unnamed_214
Caption: component sets, immunogenic death, and EMT gene sets into our analysis, as shown in **Supplementary Table S1**  Click here for additional data file
Genes (7): HACL1, INHA, RPL14, B3GNT7, TP63, SERPINF1, CCL3

Column: Table_1.xlsx-Supplement_Table_1-Unnamed_215
Caption: component sets, immunogenic death, and EMT gene sets into our analysis, as shown in **Supplementary Table S1**  Click here for additional data file
Genes (7): RPL15, TP73, IFNA2, PLAAT5, B3GALT6, INHBA, SERPINF2

Column: Table_1.xlsx-Supplement_Table_1-Unnamed_216
Caption: component sets, immunogenic death, and EMT gene sets into our analysis, as shown in **Supplementary Table S1**  Click here for additional data file
Genes (7): BMPR1B, TSC1, PLAAT1, RPL17, INHBB, SERPING1, CSGALNACT1

Column: Table_1.xlsx-Supplement_Table_1-Unnamed_217
Caption: component sets, immunogenic death, and EMT gene sets into our analysis, as shown in **Supplementary Table S1**  Click here for additional data file
Genes (7): IFNA21, RPL18, TSC2, INHBC, PLAAT2, CSGALNACT2, SERPINH1

Column: Table_1.xlsx-Supplement_Table_1-Unnamed_218
Caption: component sets, immunogenic death, and EMT gene sets into our analysis, as shown in **Supplementary Table S1**  Click here for additional data file
Genes (7): INHBE, TNFSF18, SERPINI1, CHPF2, PLAAT3, TUSC1, RPL18A

Column: Table_1.xlsx-Supplement_Table_1-Unnamed_219
Caption: component sets, immunogenic death, and EMT gene sets into our analysis, as shown in **Supplementary Table S1**  Click here for additional data file
Genes (7): CHSY1, RPL19, ULK1, INS, EPHX2, CCL8, SERPINI2

Column: Table_1.xlsx-Supplement_Table_1-Unnamed_220
Caption: component sets, immunogenic death, and EMT gene sets into our analysis, as shown in **Supplementary Table S1**  Click here for additional data file
Genes (7): ULK2, INS-IGF2, RPL21, SLPI, CHPF, IL17RB, IDH1

Column: Table_1.xlsx-Supplement_Table_1-Unnamed_221
Caption: component sets, immunogenic death, and EMT gene sets into our analysis, as shown in **Supplementary Table S1**  Click here for additional data file
Genes (7): INSL3, IDI1, CHSY3, TNFRSF25, SPAM1, ULK3, RPL22

Column: Table_1.xlsx-Supplement_Table_1-Unnamed_222
Caption: component sets, immunogenic death, and EMT gene sets into our analysis, as shown in **Supplementary Table S1**  Click here for additional data file
Genes (7): INSL5, USP10, RPL23, IL22, IDI2, CHST1, ST14

Column: Table_1.xlsx-Supplement_Table_1-Unnamed_223
Caption: component sets, immunogenic death, and EMT gene sets into our analysis, as shown in **Supplementary Table S1**  Click here for additional data file
Genes (7): INSL6, FABP6, SULF1, CHST2, UVRAG, IL10RB, RPL23A

Column: Table_1.xlsx-Supplement_Table_1-Unnamed_224
Caption: component sets, immunogenic death, and EMT gene sets into our analysis, as shown in **Supplementary Table S1**  Click here for additional data file
Genes (7): ISM1, KPNB1, RPL24, IFNAR2, VAMP3, CHST3, SULF2

Column: Table_1.xlsx-Supplement_Table_1-Unnamed_225
Caption: component sets, immunogenic death, and EMT gene sets into our analysis, as shown in **Supplementary Table S1**  Click here for additional data file
Genes (7): INSIG1, TGM1, VAMP7, RPL26, ISM2, CHST5, CCL18

Column: Table_1.xlsx-Supplement_Table_1-Unnamed_226
Caption: component sets, immunogenic death, and EMT gene sets into our analysis, as shown in **Supplementary Table S1**  Click here for additional data file
Genes (7): IFNA16, RPL26L1, KITLG, CHST6, TGM2, PRKACA, VEGFA

Column: Table_1.xlsx-Supplement_Table_1-Unnamed_227
Caption: component sets, immunogenic death, and EMT gene sets into our analysis, as shown in **Supplementary Table S1**  Click here for additional data file
Genes (7): LEFTY1, RPL27, PRKACB, CHST7, TGM3, CSF2RB, WDFY3

Column: Table_1.xlsx-Supplement_Table_1-Unnamed_228
Caption: component sets, immunogenic death, and EMT gene sets into our analysis, as shown in **Supplementary Table S1**  Click here for additional data file
Genes (7): CHST9, PRKACG, TGM4, LEFTY2, WDR45, IL36A, RPL27A

Column: Table_1.xlsx-Supplement_Table_1-Unnamed_229
Caption: component sets, immunogenic death, and EMT gene sets into our analysis, as shown in **Supplementary Table S1**  Click here for additional data file
Genes (7): CHST11, TNFAIP3, RPL28, LEP, CSNK1G2, TGM5, WDR45B

Column: Table_1.xlsx-Supplement_Table_1-Unnamed_230
Caption: component sets, immunogenic death, and EMT gene sets into our analysis, as shown in **Supplementary Table S1**  Click here for additional data file
Genes (7): TGM6, IL13RA2, LIF, WIPI1, RPL29, CHST12, CSNK2A2

Column: Table_1.xlsx-Supplement_Table_1-Unnamed_231
Caption: component sets, immunogenic death, and EMT gene sets into our analysis, as shown in **Supplementary Table S1**  Click here for additional data file
Genes (7): IL13RA1, TGM7, CHST13, RPL3, CSNK2B, LTA, WIPI2

Column: Table_1.xlsx-Supplement_Table_1-Unnamed_232
Caption: component sets, immunogenic death, and EMT gene sets into our analysis, as shown in **Supplementary Table S1**  Click here for additional data file
Genes (7): TIMP1, GPCPD1, LTB, ZFYVE1, RPL3L, CCR9, CHST14

Column: Table_1.xlsx-Supplement_Table_1-Unnamed_233
Caption: component sets, immunogenic death, and EMT gene sets into our analysis, as shown in **Supplementary Table S1**  Click here for additional data file
Genes (6): TIMP2, CHKB, RPL30, MDK, CSPG4, TNFRSF10A

Column: Table_1.xlsx-Supplement_Table_1-Unnamed_234
Caption: component sets, immunogenic death, and EMT gene sets into our analysis, as shown in **Supplementary Table S1**  Click here for additional data file
Genes (6): TIMP3, CSPG5, IFNA7, CHKA, MEGF10, RPL31

Column: Table_1.xlsx-Supplement_Table_1-Unnamed_235
Caption: component sets, immunogenic death, and EMT gene sets into our analysis, as shown in **Supplementary Table S1**  Click here for additional data file
Genes (6): MVK, RPL32, IFNW1, MEGF11, DSEL, TIMP4

Column: Table_1.xlsx-Supplement_Table_1-Unnamed_236
Caption: component sets, immunogenic death, and EMT gene sets into our analysis, as shown in **Supplementary Table S1**  Click here for additional data file
Genes (6): MEGF6, RPL34, PRKD1, TLL1, DSE, XCL2

Column: Table_1.xlsx-Supplement_Table_1-Unnamed_237
Caption: component sets, immunogenic death, and EMT gene sets into our analysis, as shown in **Supplementary Table S1**  Click here for additional data file
Genes (6): GLB1L, TLL2, PRKD3, RPL35, TNFSF14, MEGF8

Column: Table_1.xlsx-Supplement_Table_1-Unnamed_238
Caption: component sets, immunogenic death, and EMT gene sets into our analysis, as shown in **Supplementary Table S1**  Click here for additional data file
Genes (6): TMPRSS15, PRKD2, GLYCTK, CCR2, MEGF9, RPL35A

Column: Table_1.xlsx-Supplement_Table_1-Unnamed_239
Caption: component sets, immunogenic death, and EMT gene sets into our analysis, as shown in **Supplementary Table S1**  Click here for additional data file
Genes (5): RPL36, BMP15, GPC2, PTGR1, MST1

Column: Table_1.xlsx-Supplement_Table_1-Unnamed_242
Caption: component sets, immunogenic death, and EMT gene sets into our analysis, as shown in **Supplementary Table S1**  Click here for additional data file
Genes (5): RPL38, TGFBR1, NGF, HS6ST2, SPTLC1

Column: Table_1.xlsx-Supplement_Table_1-Unnamed_243
Caption: component sets, immunogenic death, and EMT gene sets into our analysis, as shown in **Supplementary Table S1**  Click here for additional data file
Genes (5): IFNA5, HS6ST3, RPL39, SPTLC2, NODAL

Column: Table_1.xlsx-Supplement_Table_1-Unnamed_244
Caption: component sets, immunogenic death, and EMT gene sets into our analysis, as shown in **Supplementary Table S1**  Click here for additional data file
Genes (5): ACSL1, BMP7, NRG1, HGSNAT, RPL4

Column: Table_1.xlsx-Supplement_Table_1-Unnamed_245
Caption: component sets, immunogenic death, and EMT gene sets into our analysis, as shown in **Supplementary Table S1**  Click here for additional data file
Genes (5): NRG2, UBA52, ACSL3, HPSE2, IFNA14

Column: Table_1.xlsx-Supplement_Table_1-Unnamed_246
Caption: component sets, immunogenic death, and EMT gene sets into our analysis, as shown in **Supplementary Table S1**  Click here for additional data file
Genes (5): NRG3, IL20RB, ACSL4, HPSE, RPL41

Column: Table_1.xlsx-Supplement_Table_1-Unnamed_247
Caption: component sets, immunogenic death, and EMT gene sets into our analysis, as shown in **Supplementary Table S1**  Click here for additional data file
Genes (5): IL10RA, RPL36A, ACSL5, NRG4, HS2ST1

Column: Table_1.xlsx-Supplement_Table_1-Unnamed_248
Caption: component sets, immunogenic death, and EMT gene sets into our analysis, as shown in **Supplementary Table S1**  Click here for additional data file
Genes (5): NRTN, HYAL1, RPL5, ACSL6, IFNA17

Column: Table_1.xlsx-Supplement_Table_1-Unnamed_249
Caption: component sets, immunogenic death, and EMT gene sets into our analysis, as shown in **Supplementary Table S1**  Click here for additional data file
Genes (5): CCR6, HYAL3, NTF3, LDLR, RPL6

Column: Table_1.xlsx-Supplement_Table_1-Unnamed_250
Caption: component sets, immunogenic death, and EMT gene sets into our analysis, as shown in **Supplementary Table S1**  Click here for additional data file
Genes (5): VLDLR, RPL7, NTF4, LYVE1, TGFB3

Column: Table_1.xlsx-Supplement_Table_1-Unnamed_251
Caption: component sets, immunogenic death, and EMT gene sets into our analysis, as shown in **Supplementary Table S1**  Click here for additional data file
Genes (5): OSM, RPL7A, CCL15, NDST3, LIPA

Column: Table_1.xlsx-Supplement_Table_1-Unnamed_252
Caption: component sets, immunogenic death, and EMT gene sets into our analysis, as shown in **Supplementary Table S1**  Click here for additional data file
Genes (5): CCL4, PNLIPRP1, PDGFA, RPL8, NDST4

Column: Table_1.xlsx-Supplement_Table_1-Unnamed_253
Caption: component sets, immunogenic death, and EMT gene sets into our analysis, as shown in **Supplementary Table S1**  Click here for additional data file
Genes (5): CCL27, PDGFB, RPL9, LIPG, NUP188

Column: Table_1.xlsx-Supplement_Table_1-Unnamed_254
Caption: component sets, immunogenic death, and EMT gene sets into our analysis, as shown in **Supplementary Table S1**  Click here for additional data file
Genes (5): HS3ST1, PDGFC, AUH, TNFRSF13B, LIPF

Column: Table_1.xlsx-Supplement_Table_1-Unnamed_255
Caption: component sets, immunogenic death, and EMT gene sets into our analysis, as shown in **Supplementary Table S1**  Click here for additional data file
Genes (5): LIPC, PDGFD, HS3ST2, PSMC1, TNFAIP2

Column: Table_1.xlsx-Supplement_Table_1-Unnamed_256
Caption: component sets, immunogenic death, and EMT gene sets into our analysis, as shown in **Supplementary Table S1**  Click here for additional data file
Genes (5): IL31, PSMC4, PF4, HS3ST3A1, LPL

Column: Table_1.xlsx-Supplement_Table_1-Unnamed_257
Caption: component sets, immunogenic death, and EMT gene sets into our analysis, as shown in **Supplementary Table S1**  Click here for additional data file
Genes (5): PSMC2, PF4V1, IL17A, HS3ST3B1, PNLIP

Column: Table_1.xlsx-Supplement_Table_1-Unnamed_258
Caption: component sets, immunogenic death, and EMT gene sets into our analysis, as shown in **Supplementary Table S1**  Click here for additional data file
Genes (5): PSMC3, HS3ST4, LIPE, TNFSF15, PGF

Column: Table_1.xlsx-Supplement_Table_1-Unnamed_259
Caption: component sets, immunogenic death, and EMT gene sets into our analysis, as shown in **Supplementary Table S1**  Click here for additional data file
Genes (5): HS3ST5, PIK3IP1, LTA4H, PSMC6, CCL19

Column: Table_1.xlsx-Supplement_Table_1-Unnamed_260
Caption: component sets, immunogenic death, and EMT gene sets into our analysis, as shown in **Supplementary Table S1**  Click here for additional data file
Genes (5): IFNA6, HS3ST6, PPBP, ALOX15, PSMA1

Column: Table_1.xlsx-Supplement_Table_1-Unnamed_261
Caption: component sets, immunogenic death, and EMT gene sets into our analysis, as shown in **Supplementary Table S1**  Click here for additional data file
Genes (5): ALOX5, IL9, PGM2, PSMA2, PRL
